Source: Rummagene, which extracts columns of genes from supplementary tables. Genes are given as human symbols even where the study used another organism, and not in the table's order.

Genes (24): ABCA8, ACADL, ADH1B, ADRB2, AGER, AHNAK, ANGPT1, ANXA3, AOC3, AQP4, ASPM, BCHE, CA4, CALCRL, CAV1, CCNB2, CD36, CDH3, CDH5, CDO1, CEACAM5, CENPF, THBS2, WIF1
Column: 12011_2025_4730_MOESM1_ESM.docx-0-Shared_up-regulated_p-value_0_05_log2FC_1_genes_in_all_GEOs

Genes (23): CLDN18, CLIC5, COL1A1, COMP, CRABP2, CTNNAL1, CX3CR1, DACH1, DSP, DUOX1, EDN1, EDNRB, EMCN, EPAS1, FAM107A, FERMT2, FEZ1, FHL1, FMO2, FZD4, GHR, GOLM1, TIMP1
Column: 12011_2025_4730_MOESM1_ESM.docx-0-Shared_up-regulated_p-value_0_05_log2FC_1_genes_in_all_GEOs_1

Genes (23): GNG11, GPC3, GPM6B, GRK5, HEG1, HEY1, HIGD1B, HMGA1, HMGB3, HOXA5, HYAL1, ID1, JAM2, KIF20A, LAMA3, LDB2, LGSN, LIMCH1, LPL, LYVE1, MAOB, MDK, TMPRSS4
Column: 12011_2025_4730_MOESM1_ESM.docx-0-Shared_up-regulated_p-value_0_05_log2FC_1_genes_in_all_GEOs_2

Genes (23): MARCO, MFAP4, MME, MMP9, MSR1, MUC16, MUC4, NDNF, NDRG2, OLFML1, PAPSS2, PECAM1, PHACTR2, PTPRB, PYCR1, RGS17, S100A8, SASH1, SEMA5A, SEMA6A, SLC39A8, SLC6A4, TNFRSF21
Column: 12011_2025_4730_MOESM1_ESM.docx-0-Shared_up-regulated_p-value_0_05_log2FC_1_genes_in_all_GEOs_3

Genes (23): SLC2A1, SLC7A5, SLIT2, SLIT3, SMAD6, SMPDL3B, SOSTDC1, SPP1, SPTBN1, STARD13, STXBP6, SULF1, TBX3, TCF21, TEK, TGFBR3, TIMP3, TMEM100, TNNC1, TOP2A, VGLL3, VSIG4, WASF3
Column: 12011_2025_4730_MOESM1_ESM.docx-0-Shared_up-regulated_p-value_0_05_log2FC_1_genes_in_all_GEOs_4

Paper: PMC12847123
